Paper: PMC12315493
Source: Rummagene, which extracts columns of genes from supplementary tables. Genes are given as human symbols even where the study used another organism, and not in the table's order.

Column: FSB2-35-e21301-s002.docx-0-Gene_symbol
Genes (12): ASS1 FTH1 GCLM HMOX1 KLF2 KLF4 NFE2L2 NOS3 NPPC NQO1 PTGS2 THBD
